Paper: PMC11427053
Source: Rummagene, which extracts columns of genes from supplementary tables. Genes are given as human symbols even where the study used another organism, and not in the table's order.

Column: jn.00422.2023.nxml-Table_2-Molecule_Type
Genes (20): ACAN, ARHGEF12, BCAN, CFL1, DPYSL2, EFNB3, GNA13, LIMK1, LPAR1, MAG, MYL2, NCAN, PTEN, PTPRF, PTPRS, RTN4RL1, RTN4RL2, SEMA4D, TNFRSF19, VCAN
